Source: Rummagene, which extracts columns of genes from supplementary tables. Genes are given as human symbols even where the study used another organism, and not in the table's order.

Genes (903): A2M, ABCA10, ABCA6, ABCA8, ABCA9, ABCB1, ABCB4, ABCC9, ABCG2, ABI3, ABI3BP, ABL1, ABLIM2, ACKR1, ACKR3, ACTA2, ACTG2, ACTN2, ACVRL1, ADAM12, ADAM19, ADAM33, ADAMTS1, ADAMTS10, ADAMTS12, ADAMTS2, ADAMTS4, ADAMTS5, ADAMTS7, ADAMTS8, ADAMTSL2, ADCY4, ADCY5, ADCYAP1R1, ADD2, ADGRA2, ADGRB3, ADGRD1, ADGRL3, ADGRL4, ADH1B, ADORA2A, ADPRHL1, ADRA2A, ADRA2C, AEBP1, AFAP1L1, AGPAT4, AGTR1, AHRR, AJAP1, AKAP12, ALDH1A1, ALDH1A2, ALKAL2, ALPK3, AMPH, ANGPTL1, ANGPTL2, ANGPTL7, ANK2, ANO2, APOD, APOE, APOLD1, AQP1, ARHGAP24, ARHGAP31, ARHGEF15, ARHGEF25, ARHGEF6, ARID5A, ARSG, ARSI, ASPA, ATP1A2, ATP1B2, ATRNL1, AVPR1A, B4GALNT1, BABAM2, BCL6B, BDKRB1, BDKRB2, BGN, BHLHE22, BHMT2, BICC1, BMP5, BMX, BNC2, BTNL9, C11orf96, C17orf58, C1QTNF1, C1QTNF7, C1S, C2CD4B, C3orf70, C4B, C7, CA3, CA4, CABP1, CACNA1C, CACNA1G, CADM2, CALCRL, CALHM2, CALHM5, CAMK4, CASQ2, CAVIN3, CCDC102B, CCDC181, CCDC3, CCDC80, CCL11, CCL19, CCL21, CCR7, CCRL2, CD200, CD248, CD34, CD79B, CD93, CDH11, CDH19, CDH5, CDH6, CDKN2C, CEP112, CH25H, CHN1, CHODL, CHRD, CHRDL1, CHST7, CHSY3, CILP, CKMT2, CLDN14, CLEC1A, CLEC3B, CLIC2, CLIP3, CLMP, CMKLR1, CNGA3, CNKSR3, CNN1, CNRIP1, CNST, CNTN1, COCH, COL10A1, COL13A1, COL14A1, COL15A1, COL18A1, COL1A2, COL21A1, COL28A1, COL3A1, COL4A1, COL4A2, COL4A3, COL4A4, COL5A2, COL5A3, COL6A1, COL6A2, COL6A3, COL8A1, COLEC11, COLGALT2, COMP, CORO2B, COX7A1, COXFA4L2, CPA3, CPED1, CPNE8, CPVL, CPXM2, CREM, CRHBP, CRISPLD2, CSDC2, CSF1, CSF2RB, CSF3, CTHRC1, CTSC, CTSK, CXCL12, CYGB, CYP26B1, CYSLTR2, CYYR1, DAAM2, DAB2, DACT1, DACT3, DCHS1, DCLK1, DCLK2, DCLK3, DCN, DDR2, DEPP1, DES, DIO2, DIO3, DIPK2B, DLC1, DLX5, DNAJB5, DNASE1L3, DNM3, DOK5, DOK6, DPT, DPYSL2, DSCAML1, DTX1, DUSP15, DZIP1, EBF1, EBF2, EBF3, ECM2, ECSCR, EDIL3, EDNRA, EDNRB, EFCC1, EFHD1, EFR3B, EGFL6, EGFLAM, ELMO1, ELN, EMCN, EMILIN1, EMILIN2, EMX2, ENG, ENPEP, ENPP2, ENTPD1, EPB41L2, EPB41L3, EPHA3, EPHA7, ERFE, ERG, ESAM, ESR1, EXOC3L2, EYA1, EYA4, F10, F2R, F2RL2, F8, FADS3, FAM110D, FAM162B, FAM167B, FAM171B, FAM241A, FAM78A, FAP, FAR2, FBLN1, FBLN2, FBLN5, FBN1, FGD5, FGF10, FGF2, FGF7, FGFBP2, FGL2, FGR, FHL5, FHOD3, FIBIN, FILIP1, FLI1, FLT1, FLT4, FMNL3, FN1, FOXC2, FOXD2, FOXD3, FOXF1, FOXF2, FOXL1, FRMD4A, FRZB, FXYD6, FYN, GAB3, GALNT13, GAS2L3, GASK1B, GATA5, GDNF, GEM, GFOD1, GFPT2, GFRA1, GFRA2, GGT5, GIMAP1, GIMAP4, GIMAP5, GIMAP6, GIMAP7, GJA4, GJA5, GJC1, GLDN, GLI2, GLIS1, GLT8D2, GMFG, GNA14, GNAO1, GNB4, GNG11, GNG2, GPAT2, GPC6, GPIHBP1, GPM6A, GPNMB, GPR17, GPR4, GPRIN3, GREB1L, GRIK3, GRK5, GSTM5, GYPC, HAND2, HAS1, HECW2, HEPH, HEY1, HEY2, HEYL, HGF, HHEX, HHIP, HIC1, HIF3A, HIP1, HLA-DPA1, HLA-DQA1, HLA-DRB1, HLA-DRB5, HLA-E, HLX, HMCN1, HMCN2, HMOX1, HOXB6, HOXB7, HOXB8, HOXB9, HOXD3, HOXD8, HPCAL1, HPSE2, HRC, HRH2, HS3ST3A1, HSD11B1, HSPA12B, HSPB6, HSPB7, HTRA3, HYCC1, ICAM1, IFFO1, IFI27, IFI44L, IGF1, IGFBP4, IGFBP5, IGFBP6, IGFBP7, IKBIP, IL11, IL18R1, IL24, IL33, IL33R, IL3RA, IL6, INHBA, INMT, INSYN2A, IRAG1, IRAK3, IRF4, ISL1, ISLR, ITGA1, ITGA10, ITGA4, ITGA5, ITGA7, ITGA8, ITGA9, ITGB3, ITGBL1, ITIH5, ITPKB, JAG1, JAK3, JAM2, JAM3, JARID2, JCAD, JPH4, KANK3, KCNA5, KCNE4, KCNJ8, KCNMB1, KCNMB4, KCNN3, KCNQ3, KDR, KIF17, KIF21B, KIF26A, KLF2, KLHL6, L1CAM, LAMA2, LAMA4, LAMC3, LAPTM5, LCN10, LCN6, LCNL1, LDB2, LDB3, LGALS1, LGI2, LGI4, LHFPL2, LHFPL6, LIF, LIMS2, LIX1L, LMCD1, LMO2, LMO3, LMOD1, LOXL2, LOXL3, LPL, LRAT, LRFN5, LRRC10B, LRRC15, LRRC2, LRRC32, LRRC4B, LRRC8C, LRRK2, LRRN4CL, LTBP4, LUM, LYVE1, MAB21L1, MAMDC2, MAOB, MAP1A, MAP1B, MAPRE2, MASP1, MATN3, MB21D2, MCAM, MCTP1, MEDAG, MEF2C, MEFV, MEOX1, MFAP4, MFAP5, MFGE8, MGP, MILR1, MKX, MLC1, MMP1, MMP16, MMP17, MMP19, MMP2, MMRN1, MMRN2, MN1, MOCS1, MOXD1, MPZ, MRAS, MRGPRF, MSC, MSX1, MXRA8, MYCN, MYCT1, MYEOV, MYH11, MYLK, MYO7B, MYOC, MYOCD, MYOM2, MYOT, NALF1, NCAM1, NDNF, NEGR1, NELL2, NES, NEURL1B, NEXN, NFASC, NFATC4, NGF, NID1, NID2, NKAPL, NKD1, NLGN4X, NNMT, NOD1, NOS3, NOVA2, NPY1R, NR2F1, NR2F2, NR4A2, NR4A3, NR5A2, NREP, NRGN, NRN1, NRP1, NRP2, NRXN1, NRXN2, NTM, NTRK2, NXPE3, NYAP1, OGN, OLFML1, OLFML2B, OLFML3, OSR2, P2RY8, P3H1, P4HA3, PAGE4, PALD1, PALM2AKAP2, PAMR1, PAPPA, PAPPA2, PAPSS2, PARVB, PAX1, PCDH10, PCDH17, PCDH18, PCDH9, PCDHB10, PCDHB15, PCDHB16, PCDHGA2, PCK1, PCOLCE, PCOLCE2, PCP4, PCSK1, PDE1A, PDE1B, PDE1C, PDE2A, PDE3A, PDE7B, PDGFRA, PDGFRB, PDLIM3, PDZRN4, PEAR1, PENK, PGR, PHACTR1, PHLDB1, PI15, PI16, PIEZO2, PITPNM2, PKHD1L1, PKIG, PLA1A, PLA2G4A, PLCXD3, PLEKHG1, PLEKHO2, PLN, PLP1, PLPP3, PLPPR4, PLVAP, PLXDC1, PLXND1, PMP22, PNMA2, PODN, PODXL, POSTN, PPARGC1A, PPFIA2, PPP1R14A, PPP1R16B, PPP1R3C, PRELP, PREX1, PREX2, PRG4, PRICKLE2, PRKG1, PRMT9, PROCR, PROK1, PRPH2, PRR5L, PRRX1, PRRX2, PRTG, PTGDS, PTGER3, PTGFR, PTGIR, PTGIS, PTGS2, PTHLH, PTPRB, PTX3, PWWP3B, RAB3IL1, RAMP2, RAMP3, RAPGEF4, RAPGEF5, RASA3, RASD2, RASGRF2, RASGRP2, RASIP1, RASSF4, RBKS, RBM24, RBP4, RCAN2, RCN3, RCSD1, RELN, RELT, REM1, RERG, RERGL, RFLNB, RFTN1, RFX8, RGL3, RGS1, RGS11, RGS16, RGS4, RGS6, RHBDL3, RHOJ, RIMS4, RNASE1, RNF150, RORB, RPRM, RSPO3, RUBCNL, RUNDC3B, RUNX1T1, RYR2, RYR3, S100B, S1PR1, S1PR3, SALL1, SAMHD1, SASH1, SCARA5, SCARF1, SCN7A, SCUBE1, SELE, SELP, SEMA3A, SEMA3G, SEMA6A, SEMA6B, SERPINA5, SERPINB9, SERPINE1, SERPINE2, SERPING1, SERTM1, SFRP2, SFRP4, SFRP5, SGIP1, SH2B3, SH2D3C, SH3BP5, SH3RF3, SHANK3, SHE, SHISA3, SHISAL1, SHOX2, SHROOM4, SLC10A6, SLC15A3, SLC16A6, SLC17A7, SLC17A9, SLC1A2, SLC2A13, SLC2A14, SLC2A3, SLC43A3, SLC6A1, SLC6A16, SLC6A17, SLC8A1, SLCO2A1, SLFN11, SLIT3, SMOC1, SMTNL2, SNAI1, SNCA, SNTB1, SNTG2, SOCS3, SORBS1, SORCS1, SOX17, SOX18, SOX5, SPARC, SPARCL1, SPOCK2, SPP1, SPRY1, SRGN, SRL, SRPX, SSC5D, SSTR2, SSUH2, ST3GAL6, ST6GALNAC3, ST8SIA4, STAB1, STARD13, STARD8, STARD9, STC1, STC2, STRA6, STUM, SULF1, SULT1C4, SV2C, SVEP1, SYNDIG1, SYNE3, SYNM, SYNPO, SYT11, TACR1, TAL1, TBX18, TBX2, TBX4, TBX5, TCEAL5, TCEAL7, TCF15, TCF21, TCF4, TCN2, TDRD10, TEK, TENM3, TFPI, TGFBI, TGFBR3, THAP2, THBD, THBS2, THY1, TIE1, TIMP2, TIPE3, TLL1, TLN2, TM4SF18, TMCC2, TMEM100, TMEM119, TMEM132B, TMEM132C, TMEM158, TMEM176A, TMEM200B, TMEM200C, TMEM204, TMEM255B, TMEM273, TMEM45A, TMTC1, TNFAIP6, TNFSF4, TNNT1, TNXB, TOX2, TPSAB1, TPSB2, TPSD1, TPST1, TRABD2B, TRAM2, TRDN, TRH, TRHDE, TRIM54, TRIML2, TRPA1, TRPC4, TRPC6, TRPM3, TRPV2, TSPAN18, TSPAN7, TUBB2B, TUBB6, TVP23A, TWIST1, UNC13A, UNC5C, UPP1, USHBP1, USP2, VCAM1, VCAN, VEGFC, VIM, VIT, VSTM4, VWF, WFDC1, WNT11, WNT2, WT1, XPNPEP2, YPEL4, ZEB1, ZEB2, ZFHX4, ZFP92, ZFPM2, ZNF366, ZNF385D, ZNF423, ZNF467, ZNF521, ZNF536
Column: NIHMS1517612-supplement-2.xlsx-5_fold_change_genes-FMSt_vs_All_Epi
Caption: DEGs in the three epithelial and one stromal gate are shown in Figure S2E. **Table S1**

Genes (165): ABCA4, ABTB3, ADGRF4, ANKRD18A, ANKRD20A1, ANKRD22, ANO9, ANXA3, AP1M2, AP1S3, AQP3, ARFGEF3, ARHGAP8, ARHGEF5, ARX, B4GALNT3, BAIAP2L1, BARX2, BICDL1, BLNK, BTC, C1QL3, C1orf116, C1orf74, C5orf63, C6orf132, CARD14, CDC42BPG, CDC50B, CDCP1, CDH1, CDS1, CHMP4C, CIMAP3, CLDN4, CLDN7, CLDN8, CRB3, CUX2, CXADR, CXCL16, DBNDD1, DCDC2, DEF6, DEFB1, DENND1C, DLGAP5, DSC2, DSG2, DSP, EDN2, EGF, EHF, ELF3, EPCAM, EPS8L2, ESPN, ESRP1, ESRP2, EXPH5, FAAH2, FAM241B, FAXC, FHIP1A, FOXA1, FRK, FSTL4, FXYD3, FYB2, GALNT3, GNA15, GOLT1A, GRB7, GRHL2, HES2, HOMER2, HOXB13, HSD11B2, IFNLR1, INA, IRF6, IRX4, JUP, KCNC2, KDF1, KLK11, KRT18, KRT19, KRT8, KRTCAP3, LLGL2, LMTK3, LPAR3, MAB21L3, MAL2, MARVELD3, MISP, MKI67, MMP7, MREG, MYO5B, NHSL3, NSUN7, NUP210, NWD1, OCIAD2, OCLN, OVOL1, PAX9, PKP1, PKP3, PLA2G4F, PLEKHH1, PPP1R1B, PRAC1, PROM2, PRSS16, PRSS21, PRSS8, PSD4, PTPRF, RAB25, RBM47, RNF144B, RNF43, RORC, RSPH1, SACK1F, SAMD10, SCNN1A, SCNN1G, SERINC2, SEZ6L2, SFN, SH2D3A, SHANK2, SHROOM3, SIM2, SLC9A7, SOX21, SPINT2, SPTBN2, SPTSSB, STAP2, STK39, STXBP2, SYTL1, TACSTD2, TBL1Y, TESMIN, TF, TFCP2L1, TMEM238, TNFSF15, TNK1, TPD52, TRPM8, TSPAN1, TTC22, TTC6, UPK3A, USP43, VAMP8, WFDC3, ZG16B
Column: NIHMS1517612-supplement-2.xlsx-5_fold_change_genes-All_Epi_vs_FMSt
Caption: DEGs in the three epithelial and one stromal gate are shown in Figure S2E. **Table S1**

Genes (101): ADGRG6, AFG1L, AGL, ALDH3A2, AP3B2, APOBEC3F, ARHGEF28, ARK2C, ARVCF, ASCL2, BAIAP3, CA9, CDCA7L, CDH3, CDHR1, CDK18, CENPH, CHDH, CLMB, CNNM1, COL17A1, COL4A6, CTSH, CYP2S1, DKK1, DLK2, DMKN, DNAH11, DST, EFNB3, FBXO32, FGFR3, FLRT3, GBP6, GOLGA6L9, GRAMD2A, GSAP, HADH, HCAR2, HJURP, HOOK2, IFFO2, IL1B, IL20, IL2RB, ITGA3, ITGB4, KCNC3, KCTD14, KRT14, KRT15, KRT23, LAMA3, LAMP3, LGR6, LOXL4, MICAL2, NDFIP2, NEDD1, NKX1-2, NRG2, OVCH2, PARP3, PCDH7, PDE6B, PLAU, PLEKHG4B, POU2AF1, PPP1R13L, PPP1R14C, PTPN3, RAD51AP2, REEP4, RGMA, RPS6KA1, S1PR5, SLC1A3, SLC29A2, SLC39A4, SORL1, SPINK6, STK26, SYNE4, SYNGR3, TGM1, TLR5, TM7SF3, TMEM177, TMEM237, TNS4, TRIM17, TRPV4, TYMS, UBE2C, UGT1A7, VANGL1, WIF1, WNT10A, ZBTB42, ZMYND8, ZNF488
Column: NIHMS1517612-supplement-2.xlsx-5_fold_change_genes-BE_vs_All
Caption: DEGs in the three epithelial and one stromal gate are shown in Figure S2E. **Table S1**

Genes (384): ABAT, ABCC4, ABHD2, ABHD3, ACADL, ACADSB, ACOXL, ACP5, ACSL1, ACSM1, ACSM3, ADAM9, ADGRV1, ADM2, ADRB1, AFF3, AGA, AGT, ALCAM, ALDH7A1, ALOX12B, AMOT, ANGPTL4, ANO7, ANPEP, ANXA2, AP1S1, APOL4, APOO, AQP2, ARHGAP28, ARHGEF37, ASPHD1, ASTN2, ATP6V0E2, ATP9A, AUH, B3GNT7, BANK1, BCAS1, BCL2L1, BEND4, BHLHA15, BMPR1B, C22orf42, C2orf72, C9orf152, CACNG4, CAPS, CBR1, CBS, CCDC68, CCDC74B, CCPG1, CD177, CD38, CD47, CDH26, CDKN1C, CENPU, CFAP69, CFAP90, CIB1, CITED1, CLDN12, CLUL1, CMBL, CNTN3, CNTNAP2, COBL, COL22A1, CPB1, CPE, CPNE4, CRACR2A, CRACR2B, CREB3L4, CRISP1, CRISPLD1, CRLS1, CST1, CTNND2, CTXN1, CWH43, CXCL11, CXCR6, CYB561, CYP39A1, CYP4F2, DHRS13, DHRS7, DKK4, DMRTA1, DNAH7, DNAJC12, DNALI1, DOP1B, DPP4, DPYS, DUSP14, EBP, EEF1A2, EGR4, ELOVL2, EMB, ENOX1, ENPP5, EPB41L4B, EPHX2, ERBB2, ERLIN2, ERRFI1, F11R, FAAH, FAM135A, FAM24B, FANK1, FASN, FBP1, FFAR2, FGL1, FHDC1, FKBP1B, FRMD4B, FUCA1, GABRB3, GABRG3, GALNT17, GALNT7, GBP3, GDA, GDE1, GDPGP1, GGT1, GJB1, GLB1L3, GMPR, GNG4, GNMT, GOLM1, GPR158, GPR160, GPR37, GPT2, GREB1, GSKIP, GSTT2B, GTF3C6, GYG2, H2AC8, H2BC18, H2BC26, H2BC5, H3C6, H4C5, H4C8, HFE, HGD, HID1, HMGB3, HMGCS1, HMGCS2, HOOK1, HPN, HSD17B6, HSH2D, ICA1, IDH1, IDH2, IHH, IL17RB, IL17RC, INPP5J, IQGAP2, JAKMIP1, JAKMIP3, KCNH6, KCNH8, KCNJ11, KCNK6, KCNS3, KDM1B, KIF1A, KLK1, KLK4, KRTAP13-2, LCP1, LMAN1L, LRRC20, LRRC4, LRRC9, LRRIQ1, LRRN4, LUZP2, LYN, MAP6D1, MAPK8IP2, MDFI, MEAF6, MESP1, MIPEP, MME, MNMIP1, MOGAT2, MSMB, MT1E, MT1F, MT1G, MT1H, MT1M, MT1X, MYBPC1, MYO5C, MYO6, NAAA, NALF2, NAT1, NCAPH, NCEH1, NCMAP, NDUFV2, NEDD4L, NELL1, NEO1, NIPAL3, NPY, NT5DC1, NUDT12, NUDT16L1, NXPH4, OAZ3, OR51E2, ORM2, PAEP, PAFAH1B3, PAH, PAQR4, PARP4, PATE1, PDILT, PEBP4, PFKFB2, PGBD5, PHGDH, PHKA1, PHKG2, PHLDA2, PIGB, PIK3CB, PIP, PLA2G12A, PLA2G2A, PLGRKT, PLIN1, PLPP6, PNPLA7, PODXL2, POLB, POTEG, POTEH, PPM1E, PPM1H, PPP1R9A, PPP2R2C, PRIM2, PRKCZ, PTPN6, PTPRN2, PTPRT, PXMP2, PXMP4, RAB17, RAB3B, RAB3IP, RASSF7, RDH11, RECQL4, REG4, RFLNA, RFPL2, RIC3, RIMKLA, RIMS2, RLN1, ROGDI, RSPH4A, RTN1, RTN4RL1, SAPCD2, SBSN, SCGB1D2, SCP2, SEC11C, SECTM1, SEMA4B, SEMA4G, SEMG1, SEMG2, SERHL2, SERPINA3, SH3BP4, SHTN1, SIAE, SIDT1, SKIDA1, SLC13A3, SLC15A2, SLC16A9, SLC18A2, SLC23A1, SLC25A18, SLC26A5, SLC27A2, SLC29A4, SLC2A5, SLC30A4, SLC35A1, SLC35A3, SLC37A1, SLC39A6, SLC52A3, SLC67A2, SLC9A9, SMIM14, SMPDL3B, SNPH, SNX10, SNX22, SORD, SOWAHA, SPATC1L, SQOR, ST6GAL1, STBD1, STEAP2, STEAP4, STIL, SYBU, SYT7, SYT9, SYTL2, TBXAS1, TC2N, TCEA3, TCTA, TDRKH, TENM1, TFF3, TIMCC, TLCD1, TLCD4, TLR2, TM7SF2, TMC1, TMEM121B, TMEM14B, TMEM178B, TMEM220, TMEM254, TMEM79, TNFRSF19, TNFSF10, TOP6BL, TOX3, TPMT, TRAFD1, TRIM58, TSPAN15, TSPAN6, TSPAN8, TTC39A, TTC8, TUSC3, TXNDC16, UNC5D, UNC80, UPK1A, USP54, VIPR1, VSTM2L, YIPF1, ZNF217, ZNF229, ZNF613
Column: NIHMS1517612-supplement-2.xlsx-5_fold_change_genes-LE_vs_All
Caption: DEGs in the three epithelial and one stromal gate are shown in Figure S2E. **Table S1**

Genes (166): ABCA12, ABCC5, ABO, ACER2, ACOT11, ACSF2, ADAM8, ADGRF1, AKR1B10, AKR1C2, ALDH5A1, ANXA10, APLN, APOBEC3A, ARHGAP30, ARHGEF16, ARL14, ASS1, B3GNT3, BATF, BIRC5, BPIFB1, C15orf62, C19orf33, CAPG, CAPN1, CAPN14, CARD11, CCL20, CDKN2A, CEACAM5, CEACAM6, CEACAM7, CEL, CERS3, CHGA, CHGB, CHP2, CHST6, CLCA4, CLDN10, CORO2A, CRABP2, CRYBG2, CYP4F12, DAPK2, DAPP1, DENND1B, DGAT2, DHRS9, DMBT1, DTNB, DTX2, DUOX1, DUOX2, DUOXA2, EPHA1, EPHA2, EPHX3, EPN3, EPS8L1, ERMP1, EVPL, EYA2, FA2H, FABP3, FGD2, FUT2, FUT3, GALNT5, GCLC, GGT6, GPX2, GRHL1, GRHL3, HR, HSD17B2, IKZF2, IL1RN, IL20RA, IRX5, KLK10, KRT13, KRT16, KRT4, LCN2, LPAR2, LY6D, LYPD3, MEAK7, MMP13, MPHOSPH6, MSLN, MUC20, MUC4, MYH14, MYZAP, NOS2, OAS1, OASL, OLFM4, PADI1, PADI2, PADI3, PARD6B, PHLDA3, PI3, PIGR, POF1B, PPL, PROM1, PRR15, PTER, PTPRH, RASAL1, RHBDL2, RHOD, RNF223, RNF39, RTKN2, RTP4, S100P, SACK1A, SCGB1A1, SCGB3A1, SCNN1B, SDCBP2, SDR16C5, SERPINB13, SERPINB2, SH2D4A, SLC2A1, SLC37A2, SLC4A11, SLC60A1, SLPI, SPIRE2, SPOCD1, SPRR1A, STON2, STPG1, SYK, TBC1D3E, TBX6, TCN1, TINCR, TJP3, TMEM102, TMEM154, TMEM238L, TMEM45B, TMPRSS11A, TMPRSS11D, TPH1, TTC9, UPK1B, VAV3, VGLL1, VILL, VNN2, VTCN1, WDR72, WFDC2, ZBTB7C, ZNF185, ZNF750
Column: NIHMS1517612-supplement-2.xlsx-5_fold_change_genes-OE_vs_All
Caption: DEGs in the three epithelial and one stromal gate are shown in Figure S2E. **Table S1**

Genes (15): ALOXE3, ATP2C2, CACNB4, CPAMD8, EML5, ERC2, IL17RE, LAMC2, MUC3A, PSTPIP2, SBK1, SH3GL2, THSD7B, TRIM14, ZMYND15
Column: NIHMS1517612-supplement-2.xlsx-5_fold_change_genes-BE_LE
Caption: DEGs in the three epithelial and one stromal gate are shown in Figure S2E. **Table S1**

Genes (156): ABCC3, AJUBA, ALDH3A1, ALS2CL, AMN, ANKEF1, ANKRD18B, ANXA8, ANXA8L1, APOBEC3B, AQP4, BCL11A, BCL2L14, BMAL2, BNC1, BUB1, CA12, CAPN13, CAPN8, CARMIL3, CASP14, CBLC, CCDC60, CELSR2, CHST9, CKMT1A, CLCA2, CLDN1, CLDN16, CPA6, CROT, CSTA, CYP24A1, CYP4F11, CYP4F3, DENND2C, DENND2D, DSC3, DSG3, DUOXA1, EDARADD, ELMO3, EPPK1, FAM110C, FAT2, FERMT1, FGFBP1, FGFR2, FOXA2, FOXE1, FOXN1, FUT9, GALNT14, GATA3, GJB3, GJB4, GJB5, GPD2, GPR87, GPRIN2, HAS3, HCAR3, HPDL, IFNE, IGSF9, IL18, IL1A, INAVA, IQGAP3, ITGB6, KCNQ5, KISS1, KLC3, KLF5, KLHL31, KNL1, KRT17, KRT5, KRT6A, KRT6B, KRT6C, KRT7, LAD1, LAMB3, LANCL3, LARGE2, LYPD6, LYPD6B, MAB21L4, MACC1, MAOA, MAP3K9, MET, MST1R, NDRG4, NOS1, NR2E3, NSG1, NTF4, NTN4, OVOL2, PAK6, PATJ, PERP, PGAP4, PITX1, PKP2, PLAAT2, PLCD3, PLCH2, PLEK2, PLEKHG6, PLPP2, RAPGEFL1, RASSF6, REN, RNASE7, RNF128, S100A14, S100A2, SACK1B, SACK1H, SDC1, SDR42E1, SERPINB5, SH3BP1, SH3RF2, SH3YL1, SHH, SLC14A1, SLC16A5, SLITRK6, SOWAHB, SOX15, SP8, SRGAP3, STEAP3, TFAP2A, TG, TGM5, TMEM40, TMPRSS13, TMPRSS4, TNFRSF21, TP63, TRAF3IP3, TRIM29, TSPAN2, UGT1A1, UGT1A6, VSNL1, VWA2, VWDE, WNT7A, WNT7B, XDH
Column: NIHMS1517612-supplement-2.xlsx-5_fold_change_genes-BE_OE
Caption: DEGs in the three epithelial and one stromal gate are shown in Figure S2E. **Table S1**

Genes (191): ABHD11, ABHD17C, ACP3, AGR2, ALDH1A3, ALOX15B, ANKRD36C, ANXA1, AOC1, ARHGEF38, ARMC3, AZGP1, BICDL2, BIK, BNIP5, BNIPL, BPIFB2, BSPRY, C1orf210, CAMSAP3, CARTPT, CD24, CEACAM1, CFAP100, CFAP157, CFTR, CGN, CHRM1, CHRNA2, CLDN3, CLGN, COL9A2, COXFA4L3, CP, CRISP3, CRYM, CTSV, CXCL17, CYP3A5, CYP4F8, DHCR24, DLEC1, DLG3, DNAH14, DNAH5, DRC1, ELAPOR1, ELF5, ENPP3, ENTPD5, ERBB3, ERICH3, ERICH5, ERN2, ESRRG, F2RL1, FAM3B, FAM3D, FAM81B, FBN3, FCGBP, FMN1, FOLH1, FOXA3, GDF15, GIPC1, GP2, GRIN1, GSTA1, HNF4G, HS3ST4, HSBP1L1, IGSF3, IL36RN, IRF5, KCNN4, KCNQ1, KIF12, KLK2, KLK3, KPNA7, KRT80, LIPH, LMO7, LRRC26, LSR, LTF, LYZ, MALL, MAP7, MARVELD2, MB, MLPH, MPZL3, MS4A8, MUC12, MUC13, MUC2, MUC5B, MYB, NECTIN4, NEFH, NUPR2, NXPE2, NXPE4, ODAD1, OR51E1, PDE11A, PDZK1IP1, PEX11A, PGC, PLA2G7, PLEKHS1, PLS1, PNKD, PRR15L, PRR36, PRSS22, PRSS3, RAB11FIP1, RAB11FIP4, RAB27B, RAC3, RAET1L, RAP1GAP, RAP1GAP2, RASEF, RCAN3, RDH13, REEP6, RHOV, RHPN2, RIPK4, SAA2, SACK1E, SC5D, SCGN, SERPINA1, SERPINB11, SERPINB3, SERPINB4, SERPINB7, SFTPA2, SGPP2, SLC15A1, SLC26A4, SLC28A3, SLC2A12, SLC34A2, SLC35F3, SLC39A2, SLC44A4, SLC45A3, SLC4A4, SLC5A1, SLC6A11, SLC6A14, SLC9A2, SMIM31, SOX9, SPAG6, SPDEF, SPINK1, SPINK2, SPINT1, ST14, ST6GALNAC1, STEAP1, STYK1, SULT2B1, SUSD4, SYT13, SYT17, TFF1, TGFA, TGM3, TGM4, TMC5, TMEM125, TMEM92, TMPRSS2, TOM1L1, TRAPPC6A, TRPV6, TSTD1, VNN1, WNK2, WNK4, WWC1, ZNF165, ZYG11A
Column: NIHMS1517612-supplement-2.xlsx-5_fold_change_genes-LE_OE
Caption: DEGs in the three epithelial and one stromal gate are shown in Figure S2E. **Table S1**

Paper: PMC6411034 (part 2 of 2)
